Source: Rummagene, which extracts columns of genes from supplementary tables. Genes are given as human symbols even where the study used another organism, and not in the table's order.

Genes (5): C9orf72, GPX1, GSTP1, KRT19, SLC12A4
Column: pone.0241253.s004.xlsx-Supplementary_Table_1-S1_Table_Guide_RNA_and_gBlock_sequences
Caption: **S1 Table**  Guide RNA sequences.(XLSX)  Click here for additional data file

Paper: PMC8031414
